Paper: PMC10983671 (part 1 of 2)
Gene lists read by software from the paper's tables and supplementary files (Rummagene). Names were converted to human gene symbols, whatever the organism studied; row order is not kept.

Column: 13044_2024_193_MOESM3_ESM.xlsx-Sheet1-Genes
Genes (225): ALKBH2 ALKBH3 APEX1 APEX2 APLF APTX ATM ATR ATRIP BACH1 BLM BRCA1 BRCA2 BRIP1 CCNH CCNL1 CDK7 CENPS CENPX CETN2 CHAF1A CHEK1 CHEK2 CLK2 CUL4A CUL4B DCLRE1A DCLRE1B DCLRE1C DDB1 DDB2 DMC1 DNA2 DNTT DUT ECD EME1 EME2 ENDOV ERCC1 ERCC2 ERCC3 ERCC4 ERCC5 ERCC6 ERCC8 EXO1 FAAP100 FAAP20 FAAP24 FAH FAN1 FANCA FANCB FANCC FANCD2 FANCE FANCF FANCG FANCI FANCL FANCM FEN1 GEN1 GTF2H1 GTF2H2 GTF2H2C GTF2H3 GTF2H4 GTF2H5 HAP1 HELQ HES1 HLTF HMGB1 HUS1 JUNB LIG1 LIG3 LIG4 MAD2L2 MBD4 MCM2 MCM3 MCM4 MCM5 MCM6 MCM7 MDC1 MED1 MGMT MLH1 MLH3 MMS19 MNAT1 MPG MRE11 MSH2 MSH3 MSH4 MSH5 MSH6 MUS81 MUTYH NBN NEIL1 NEIL2 NEIL3 NHEJ1 NTHL1 NUDT1 OGG1 PALB2 PARP1 PARP2 PARP3 PARP4 PCNA PER1 PMS1 PMS2 PNKP POLA1 POLA2 POLB POLD1 POLD2 POLD3 POLD4 POLE POLE2 POLE3 POLE4 POLG POLH POLI POLK POLL POLM POLN POLQ PRIM1 PRIM2 PRKDC PRPF19 RAD1 RAD17 RAD18 RAD23A RAD23B RAD50 RAD51 RAD51B RAD51C RAD51D RAD52 RAD54B RAD54L RAD9A RBBP8 RBX1 RDM1 RECQL RECQL4 RECQL5 REV1 REV3L RFC1 RFC2 RFC3 RFC4 RFC5 RIF1 RMI1 RMI2 RNASEH1 RNASEH2A RNASEH2B RNASEH2C RNF168 RNF4 RNF8 RNH1 RPA1 RPA2 RPA3 RPA4 RRM2B SEM1 SETMAR SHPRH SLX4 SMUG1 SPRTN SSBP1 SYCP3 TDG TDP1 TDP2 TELO2 TOP3A TOP3B TOPBP1 TP53 TP53BP1 TREX2 UBE2A UBE2B UBE2N UBE2T UBE2V2 UNG USP1 UVSSA WDR48 WRN XAB2 XPA XPC XRCC1 XRCC2 XRCC3 XRCC4 XRCC5 XRCC6

Column: 13044_2024_193_MOESM4_ESM.xlsx-DDR-Supplementary_Table_1_Detailed_gene_list_of_DDR
Genes (231): ALKBH2 ALKBH3 APEX1 APEX2 APLF APTX ATM ATR ATRIP BACH1 BIVM-ERCC5 BLM BRCA1 BRCA2 BRIP1 CCNH CCNL1 CDK7 CENPS CENPX CETN2 CHAF1A CHEK1 CHEK2 CLK2 CUL4A CUL4B DCLRE1A DCLRE1B DCLRE1C DDB1 DDB2 DMC1 DNA2 DNTT DUT ECD EME1 EME2 ENDOV ERCC1 ERCC2 ERCC3 ERCC4 ERCC5 ERCC6 ERCC8 EXO1 FAAP100 FAAP20 FAAP24 FAH FAN1 FANCA FANCB FANCC FANCD2 FANCE FANCF FANCG FANCI FANCL FANCM FEN1 GEN1 GTF2H1 GTF2H2 GTF2H2C GTF2H3 GTF2H4 GTF2H5 H2AX HAP1 HELQ HES1 HLTF HMGB1 HUS1 JUNB LIG1 LIG3 LIG4 MAD2L2 MBD4 MCM2 MCM3 MCM4 MCM5 MCM6 MCM7 MDC1 MED1 MGMT MLH1 MLH3 MMS19 MNAT1 MPG MRE11 MSH2 MSH3 MSH4 MSH5 MSH6 MUS81 MUTYH NBN NEIL1 NEIL2 NEIL3 NHEJ1 NTHL1 NUDT1 OGG1 PALB2 PARP1 PARP2 PARP3 PARP4 PCNA PER1 PMS1 PMS2 PNKP POLA1 POLA2 POLB POLD1 POLD2 POLD3 POLD4 POLE POLE2 POLE3 POLE4 POLG POLH POLI POLK POLL POLM POLN POLQ PRIM1 PRIM2 PRKDC PRPF19 RAD1 RAD17 RAD18 RAD23A RAD23B RAD50 RAD51 RAD51B RAD51C RAD51D RAD52 RAD54B RAD54L RAD9A RBBP8 RBX1 RDM1 RECQL RECQL4 RECQL5 REV1 REV3L RFC1 RFC2 RFC3 RFC4 RFC5 RIF1 RMI1 RMI2 RNASEH1 RNASEH2A RNASEH2B RNASEH2C RNF168 RNF4 RNF8 RNH1 RPA1 RPA2 RPA3 RPA4 RRM2B SEM1 SETMAR SHPRH SLX1A SLX1B SLX4 SMUG1 SPO11 SPRTN SSBP1 SYCP3 TDG TDP1 TDP2 TELO2 TOP3A TOP3B TOPBP1 TP53 TP53BP1 TREX1 TREX2 UBE2A UBE2B UBE2N UBE2T UBE2V2 UNG USP1 UVSSA WDR48 WRN XAB2 XPA XPC XRCC1 XRCC2 XRCC3 XRCC4 XRCC5 XRCC6

Column: 13044_2024_193_MOESM4_ESM.xlsx-EMT-Supplementary_Table_1_Detailed_gene_list_of_EMT
Genes (1136): ABCB1 ABCC3 ABCG2 ABI3BP ACKR4 ACTA2 ACTG2 ACTL6A ACTN4 ACVR1 ADAM10 ADAM12 ADAM17 ADIPOQ ADM AFAP1L2 AGER AGO2 AGR2 AGTR1 AHR AJAP1 AJUBA AKT1 AKT2 AKTIP ALAD ALDH1A1 ALDOB ALK ALX4 AMHR2 ANG ANGPTL4 ANPEP ANXA1 ANXA2 ANXA5 APBB1 APLP1 AQP3 AQP5 AQP9 AR AREG ARHGEF12 ARHGEF2 ARMC8 ARRB1 ART1 ASCL1 ASCL2 ATM ATXN1 AURKA AXIN1 AXIN2 AXL BAG3 BASP1 BATF2 BBC3 BCL2 BCL2L1 BCL6 BDNF BGN BHLHE40 BIRC2 BIRC5 BMI1 BMP1 BMP2 BMP4 BMP6 BMP7 BOP1 BRAF BRCA1 BRD4 BRD7 BRF2 BRMS1 BSG BTBD7 BTRC C5AR1 CA9 CADM1 CALD1 CALU CAMK1D CAP2 CAPG CAPNS1 CAPZA1 CARD10 CAV1 CAVIN1 CBLB CBR1 CBY1 CCL18 CCL19 CCL2 CCL20 CCL21 CCL22 CCL25 CCL3 CCL5 CCN1 CCN2 CCNA2 CCND1 CCND2 CCNDBP1 CCNG2 CCR2 CCR5 CCR6 CCR7 CCR9 CD14 CD151 CD24 CD274 CD36 CD44 CD59 CD63 CD82 CDC42 CDH1 CDH11 CDH13 CDH2 CDH5 CDH6 CDK14 CDK3 CDK5 CDKL2 CDKN1A CDKN1B CDKN2A CDX2 CEACAM1 CEACAM5 CEACAM6 CEBPA CEBPB CEMIP CEP164 CERS6 CFTR CIP2A CIRBP CKS2 CLDN1 CLDN4 CLDN7 CLK2 CLU CMTM8 CNTN1 COL11A1 COL12A1 COL16A1 COL1A1 COL1A2 COL3A1 COL4A1 COL4A2 COL5A1 COL5A2 COL5A3 COL6A2 COL6A3 COL7A1 COL8A1 COL8A2 COLGALT1 COMP COPA CPEB1 CREB1 CREBBP CRIM1 CRIPTO CRK CRKL CRLF1 CRMP1 CRP CRYAB CSF2 CSK CSNK2B CSPG4 CTBP1 CTHRC1 CTNNB1 CTNNBIP1 CTNND1 CTSL CTSZ CUL3 CUL4A CUX1 CX3CL1 CXCL1 CXCL12 CXCL13 CXCL14 CXCL16 CXCL5 CXCL6 CXCL8 CXCL9 CXCR2 CXCR4 CYB5R1 CYP1B1 CYP3A5 CYP4Z1 CYP7B1 DAB2 DAB2IP DAPK1 DCLK1 DCN DDR1 DDR2 DDX5 DICER1 DKK1 DKK3 DLX2 DLX4 DNAJB6 DNMT1 DNMT3B DPYSL3 DST DVL2 DYRK2 E2F1 ECM1 ECM2 ECT2 EDIL3 EDN1 EDNRA EED EEF1D EFEMP1 EFEMP2 EFNB2 EGF EGFL7 EGFR EGLN3 EGR1 EHD1 EHD2 EHMT2 EIF2AK3 EIF2S1 EIF3I EIF4E EIF4G1 EIF5A EIF5A2 ELAVL1 ELF5 ELK1 ELK3 ELL3 ELN ELSPBP1 EML4 EMP3 ENG ENO1 ENO2 EP300 EPAS1 EPB41L3 EPB41L5 EPCAM EPHA2 EPHA4 EPHA8 EPHB2 EPHB3 EPO EPS8 ERBB2 ERBIN ERF ERG ERN1 ERRFI1 ESR1 ESR2 ESRP1 ESRP2 ESRRA ESRRB ETS1 ETS2 ETV1 ETV4 EXOC4 EXOC7 EZH2 EZR F11R F2 F2R F2RL2 F3 FAM3C FAP FAS FASN FBLN1 FBLN2 FBLN5 FBN1 FBN2 FBP1 FBXO11 FBXO45 FBXW7 FCN2 FERMT1 FERMT2 FGF1 FGF19 FGF2 FGF9 FGFR1 FGFR2 FHL1 FHL2 FHOD1 FKBP5 FLNA FLOT2 FLT1 FMOD FMR1 FN1 FOSL1 FOXA1 FOXA2 FOXC1 FOXC2 FOXJ2 FOXK2 FOXM1 FOXN1 FOXN3 FOXO1 FOXO3 FOXO4 FOXP2 FOXQ1 FOXR2 FRAT1 FSCN1 FSCN2 FSHR FST FSTL1 FSTL3 FUCA1 FURIN FUT4 FZD2 FZD7 FZD8 G3BP1 GAB2 GADD45A GADD45B GAPDH GAS1 GATA1 GATA3 GATA6 GDF15 GEM GEMIN2 GH1 GIPC2 GJA1 GJB1 GJB2 GKN2 GLI1 GLI2 GLIPR1 GLIPR2 GLO1 GLRX GLS GLS2 GMNN GNA13 GOLGA2 GOLM1 GOLPH3 GPC1 GPC3 GPI GPR32 GPX7 GREM1 GRHL2 GRIN1 GRN GSK3A GSK3B GSN H2AX H2AZ1 HAND1 HAS2 HAVCR2 HBEGF HDAC1 HDAC2 HDAC3 HDAC4 HDAC5 HDAC6 HDAC8 HDAC9 HDGF HES1 HGF HIC1 HIF1A HINT2 HIP1 HIPK2 HK2 HMGA2 HMGB1 HMGB3 HMOX1 HNF4A HNRNPAB HOOK1 HOXA10 HOXA13 HOXA9 HOXB13 HOXB7 HOXB9 HOXD9 HPGD HPSE HRAS HRG HS3ST3B1 HS6ST2 HSF1 HSP90AA1 HSPA4 HSPA5 HSPB1 HSPB2 HTN1 HTRA1 ID1 ID2 IDH1 IDH2 IFT88 IGF1 IGF1R IGFBP2 IGFBP3 IGFBP4 IGFBP7 IGSF8 IKBKG IL11 IL15 IL17A IL17RD IL18 IL1B IL22 IL23A IL27 IL32 IL4 IL6 IL6R ILK IMP3 ING4 INHBA INPP4B IRF6 IRF8 IRGM IRS1 IRS2 ISG15 ITCH ITGA2 ITGA3 ITGA5 ITGA6 ITGAV ITGB1 ITGB3 ITGB4 ITGB5 ITGB6 JAG1 JAG2 JAK2 JAK3 JARID2 JUN JUNB KAT2B KAT8 KCNH1 KCNN4 KDM1A KDM3A KDM4B KDM5A KDM5B KDM6A KDM6B KDR KHDRBS1 KIF5B KIT KL KLF17 KLF4 KLF5 KLF6 KLF8 KLK6 KMT5A KRAS KRT17 KRT18 KRT19 KRT7 KRT8 L1CAM LAMA1 LAMA2 LAMA3 LAMA5 LAMC1 LAMC2 LASP1 LATS1 LCN2 LEF1 LEFTY1 LEP LETMD1 LGALS1 LGALS3 LGALS9 LGR4 LGR5 LHX2 LIF LIMA1 LIMS1 LIN28A LMNA LMNB1 LOX LOXL1 LOXL2 LOXL3 LRG1 LRIG1 LRP1 LRP6 LRRC15 LRRFIP1 LTBP1 LUM LYN LYPD3 MACC1 MAD2L2 MAGEC2 MAGED1 MAGEE1 MAP2K1 MAP3K3 MAP3K4 MAP3K7 MAP4K4 MAPK1 MAPK14 MAPK3 MAPK7 MAPK8 MARVELD1 MARVELD3 MATN2 MATN3 MBD3 MCAM MCL1 MCM7 MCRIP1 MDK MDM2 MDM4 MED28 MEF2D MEST MET MFAP5 MGAT3 MGLL MGP MICA MICAL2 MICALL2 MITF MLLT3 MMD MMP1 MMP11 MMP13 MMP14 MMP19 MMP2 MMP3 MMP7 MMP8 MMP9 MRC2 MSI2 MSLN MSN MST1R MSX1 MSX2 MTA1 MTA3 MTDH MTHFD2 MTOR MTUS1 MUC1 MUC16 MUC2 MUC4 MXRA5 MYB MYBL2 MYC MYCN MYD88 MYL2 MYL9 MYLK MZF1 NAMPT NANOG NANOGP8 NANOS3 NCOA3 NCSTN NDRG1 NDRG2 NEDD4L NES NEUROG3 NF1 NFIC NFIL3 NFKB1 NFKBIA NHERF1 NID2 NKX3-2 NKX6-1 NLRP3 NME1 NMI NNMT NODAL NOG NOTCH1 NOTCH2 NOTCH3 NOTCH4 NOX1 NPPA NR1H3 NR1I2 NR2C2 NR2F2 NR4A1 NR5A2 NREP NRP1 NRP2 NT5E NTM NTN1 NTN4 NTRK2 NTRK3 NUAK1 NUBPL NUCB2 NUCLEOLIN NUMB OCLN OLA1 ONECUT2 OPRM1 OSM OVOL2 OXTR P2RY2 P3H1 PADI4 PAG1 PAK1 PAK4 PAK5 PAQR3 PARD3 PARD6A PARP1 PAWR PAX2 PBX3 PBXIP1 PCBP1 PCDH9 PCGF2 PCMT1 PCOLCE PCOLCE2 PCSK1 PDCD1 PDCD4 PDCD6IP PDE4A PDGFB PDGFD PDGFRB PDLIM4 PDPN PEAK1 PEBP1 PEBP4 PEG10 PFN2 PGF PGRMC1 PHLDA1 PHLDA2 PIK3CA PIK3R1 PIK3R3 PIM2 PIN1 PITPNM1 PITPNM3 PKD1 PKP3 PLA2G4A PLAC8 PLAGL2 PLAUR PLOD1 PLOD2 PLOD3 PLS3 PLXND1 PMEPA1 PMP22 POGLUT1 POMC POPDC1 POSTN POU5F1 PPARG PPARGC1A PPIB PPM1D PPP1R8 PRDX1 PRKAA1 PRKAA2 PRKCA PRKCE PRKCI PRKCQ PRMT1 PROKR1 PROM1 PROP1 PROX1 PRRX1 PRRX2 PRSS2 PRSS8 PRUNE1 PSME3 PSTPIP1 PTEN PTGS2 PTHLH PTK2 PTN PTP4A2 PTP4A3 PTPA PTPN11 PTPN14 PTPN6 PTPRZ1 PTX3 PVR QKI QSOX1 RAB22A RAB43 RAC1 RACK1 RAF1 RASA1 RASAL2 RASSF1 RB1 RBFOX3 RBM8A RBP2 RDX RELA REPIN1 RGCC RGS3 RGS4 RHOA RHOB RHOC RHOG RNF111 RNF8 RNH1 ROCK1 ROCK2 ROR1 ROR2 RORC ROS1 RPL22L1 RPS6KB1 RUNX1 RUNX2 RUNX3 S100A2 S100A4 S100A6 S100A8 S100A9 S100P SALL1 SALL4 SAT1 SATB1 SATB2 SCEL SCG2 SCIN SCRIB SCUBE2 SCUBE3 SDC1 SDC2 SDC4 SEMA3E SEMA4A SEMA4C SEMA7A SENP1 SENP2 SERPINB4 SERPINE1 SERPINE2 SERPINF1 SERPINH1 SERPINI1 SETD7 SETDB1 SFRP1 SFRP2 SFRP4 SFTPC SGCB SGCD SGCG SHC1 SHH SIAH1 SIAH2 SIM2 SIN3A SIRT1 SIRT3 SIX1 SKI SKIL SKP1 SKP2 SLC2A1 SLC30A7 SLC39A6 SLC6A8 SLIT2 SLIT3 SMAD2 SMAD3 SMAD4 SMAD7 SMAD9 SMC1A SMC3 SMURF2 SNAI1 SNAI2 SNTB1 SNW1 SOCS3 SOD2 SON SOX17 SOX2 SOX3 SOX4 SOX5 SOX9 SP1 SPARC SPDEF SPHK1 SPOCK1 SPOP SPP1 SPRR2A SPRY1 SPRY2 SPZ1 SQSTM1 SRC SREBF1 SRF SRI ST14 ST6GAL1 ST8SIA1 STAT1 STAT3 STAT5A STAT5B STC2 STIM1 STIM2 STK11 STK26 STK33 SUFU SUZ12 TAB1 TACC3 TAGLN TBK1 TBL1XR1 TBX2 TBX20 TBX3 TCF21 TCF3 TCF4 TCF7 TEAD1 TEAD2 TERT TET1 TET3 TFCP2 TFDP3 TFPI2 TGFA TGFB1 TGFB1I1 TGFB2 TGFB3 TGFBI TGFBR1 TGFBR2 TGFBR3 TGM2 THBD THBS1 THBS2 THY1 TIAM1 TIMELESS TIMP1 TIMP2 TIMP3 TIPE2 TJP1 TLE1 TLE4 TLN1 TLR4 TM4SF5 TMPRSS4 TNC TNF TNFAIP3 TNFRSF11A TNFRSF11B TNFRSF12A TNFSF10 TNFSF11 TNFSF12 TNFSF15 TNS1 TNXB TP53 TP53BP1 TP53BP2 TP53INP1 TP63 TP73 TPBG TPM1 TPM2 TPM4 TRAP1 TRIM11 TRIM16 TRIM28 TRIM33 TRIM37 TRIM62 TRPC5 TRPM8 TRPS1 TSC1 TSC2 TUFM TUFT1 TUG1 TWIST1 TWIST2 TXN TXN2 TXNIP TYMS TYRO3 UBE3C UBR5 UCHL3 UCP2 UHRF1 UHRF2 UIMC1 USP22 USP9X VANGL1 VASH2 VCAM1 VCAN VCP VDR VEGFA VEGFC VGLL4 VHL VIM VSIG4 VSNL1 VTN VWCE WASF3 WIPF1 WNT1 WNT11 WNT3A WNT5A WNT5B WNT6 WT1 WWOX WWTR1 XBP1 XRN2 YAP1 YBX1 YPEL3 YWHAG YWHAZ YY1 ZBTB33 ZEB1 ZEB2 ZFP36 ZFYVE9 ZMYND8 ZNF143 ZNF217 ZNF746 ZYX

Column: 13044_2024_193_MOESM4_ESM.xlsx-m6A-Supplementary_Table_1_Detailed_gene_list_of_m6A
Genes (20): ALKBH5 FTO HNRNPA2B1 HNRNPC IGF2BP1 IGF2BP2 IGF2BP3 METTL14 METTL3 RBM15 RBM15B RBMX VIRMA WTAP YTHDC1 YTHDC2 YTHDF1 YTHDF2 YTHDF3 ZC3H13

Column: 13044_2024_193_MOESM4_ESM.xlsx-Immune-Supplementary_Table_1_Detailed_gene_list_of_immune_genes
Genes (1931): A2M ABCA6 ABCA8 ABCA9 ABCB1 ABCC9 ABCD2 ABI3 ABI3BP ACAP1 ACE ACHE ACKR1 ACKR3 ACOXL ACP5 ACSL5 ACSM5 ACSS3 ACTA2 ACTN1 ACVR1 ACVR1B ACVR2A ACVR2B ACVRL1 ADA2 ADAM12 ADAM28 ADAM8 ADAMDEC1 ADAMTS10 ADAMTS12 ADAMTS14 ADAMTS16 ADAMTS2 ADAMTS4 ADAMTS5 ADAMTS9 ADAMTSL2 ADAP2 ADAT1 ADCY4 ADCYAP1 ADGRA2 ADGRD1 ADGRE2 ADGRE5 ADGRF4 ADGRF5 ADGRG5 ADGRL4 ADORA2A ADPRH ADRA2A ADRM1 ADTRP AEBP1 AFF3 AGAP2 AGTR1 AHCYL2 AIF1 AIM2 AKAP12 AKAP5 AKNA ALDH1A1 ALDH3B1 ALOX5 ALOX5AP ALOXE3 ALPK2 AMH AMHR2 AMIGO3 AMPD1 AMPH ANGPTL1 ANGPTL2 ANK2 ANKRD17 ANKRD22 ANKRD44 ANKRD55 ANO6 ANTXR1 ANTXR2 ANXA1 ANXA6 AOAH AOC3 AP1S2 AP3B1 APBB1IP APBB2 APLNR APOBEC3A APOBEC3D APOBEC3G APOBEC3H APOBR APOC1 APOC2 APOE APOL3 APOL6 AQP1 AQP10 AQP9 AREG ARHGAP15 ARHGAP18 ARHGAP22 ARHGAP25 ARHGAP30 ARHGAP31 ARHGAP4 ARHGAP45 ARHGAP6 ARHGAP9 ARHGDIB ARHGEF15 ARHGEF37 ARHGEF6 ARID5A ARL6IP5 ARRB1 ARRB2 ARRDC5 ARSB ART4 ASAH1 ASGR2 ASPN ASRGL1 ASXL2 ASXL3 ATE1 ATP10A ATP2A3 ATP8A1 ATP8B4 AVPR1A AZGP1 B2M B3GAT1 BANK1 BATF BATF2 BATF3 BCL2A1 BCL2L14 BCL6B BDKRB2 BEND5 BEX5 BFSP2 BGN BHLHA15 BHLHE22 BHLHE41 BICC1 BIN2 BIRC6 BLK BMP2 BMP2K BMP7 BMPR1A BMPR1B BMPR2 BNC2 BST1 BST2 BTK BTLA BTN2A2 BTN3A1 BTN3A2 BTN3A3 C11orf21 C16orf54 C19orf38 C1QA C1QB C1QC C1QTNF7 C1orf116 C1orf162 C1orf54 C2 C3 C3AR1 C4A C5AR1 C6orf132 C7 CACNA1C CACNA2D2 CACNA2D4 CALB2 CALD1 CALHM5 CALHM6 CALR CAMK1 CAMK4 CANX CARD11 CARD8 CARD9 CARMIL2 CASP5 CASS4 CAV1 CAVIN1 CCDC102B CCDC141 CCDC170 CCDC69 CCDC80 CCL1 CCL11 CCL13 CCL14 CCL15 CCL16 CCL17 CCL18 CCL19 CCL2 CCL20 CCL21 CCL22 CCL23 CCL24 CCL25 CCL26 CCL28 CCL3 CCL3L1 CCL4 CCL5 CCL7 CCL8 CCNT1 CCR1 CCR10 CCR2 CCR3 CCR4 CCR5 CCR6 CCR7 CCR8 CCR9 CCRL2 CCSER1 CD14 CD160 CD163 CD163L1 CD180 CD19 CD1A CD1B CD1C CD1D CD1E CD2 CD200 CD200R1 CD207 CD209 CD22 CD226 CD244 CD247 CD248 CD27 CD274 CD28 CD300A CD300C CD300E CD300LB CD300LF CD302 CD33 CD34 CD36 CD37 CD3D CD3E CD3G CD4 CD40 CD40LG CD48 CD5 CD52 CD53 CD58 CD6 CD68 CD69 CD7 CD70 CD72 CD74 CD79A CD79B CD80 CD84 CD86 CD8A CD8B CD93 CD96 CDC42SE2 CDH11 CDH20 CDH3 CDH5 CDH6 CDK15 CDKL5 CDSN CEACAM19 CEACAM21 CEACAM4 CELF2 CEP128 CERKL CETP CFP CHAC1 CHIT1 CHN1 CHRD CHRDL1 CHRNA6 CHST13 CHST2 CIBAR2 CIITA CILK1 CILP CIROZ CISH CLCF1 CLEC10A CLEC11A CLEC12A CLEC14A CLEC1A CLEC3B CLEC4A CLEC4D CLEC4E CLEC4G CLEC4M CLEC5A CLEC6A CLEC9A CLIC2 CLIC3 CLIC5 CLIP3 CLMP CLNK CLOCK CLTB CMA1 CMKLR1 CMPK2 CNFN CNR2 CNRIP1 CNTF CNTFR COL10A1 COL11A1 COL12A1 COL14A1 COL15A1 COL18A1 COL1A1 COL1A2 COL3A1 COL4A1 COL4A2 COL5A1 COL5A2 COL5A3 COL6A1 COL6A2 COL6A3 COL6A5 COL6A6 COL8A1 COLEC12 COLGALT2 CORIN CORO1A COTL1 COXFA4L3 CPA3 CPED1 CPNE5 CPVL CPXM1 CPZ CR1 CR1L CR2 CRCT1 CREB1 CREB3L1 CREBL2 CREBRF CRISPLD2 CRLF2 CRTAM CRYBB1 CRYBG2 CSF1 CSF1R CSF2 CSF2RA CSF2RB CSF3 CSF3R CSGALNACT2 CSMD2 CST7 CTF1 CTHRC1 CTLA4 CTSB CTSE CTSG CTSK CTSL CTSO CTSS CTSW CTSZ CTTNBP2 CX3CL1 CX3CR1 CXCL1 CXCL10 CXCL11 CXCL12 CXCL13 CXCL16 CXCL2 CXCL3 CXCL5 CXCL6 CXCL8 CXCL9 CXCR1 CXCR2 CXCR3 CXCR4 CXCR5 CXCR6 CXorf65 CYBA CYBB CYFIP2 CYP1B1 CYP27A1 CYRIA CYSLTR1 CYSLTR2 CYSRT1 CYTH4 CYTIP DAAM2 DAB2 DACT1 DACT3 DBH DCANP1 DCBLD1 DCHS1 DCN DCSTAMP DDI2 DDR2 DDX60 DENND1C DENND2A DENND6B DERL3 DHRS1 DHRS9 DIXDC1 DKK2 DLC1 DLL4 DMKN DMXL2 DNAH8 DNAJC5B DOCK10 DOCK11 DOCK2 DOCK4 DOCK8 DOK1 DOK2 DOK3 DOK5 DOK6 DPEP1 DPEP2 DPP8 DPT DSC1 DSG1 DSP DUOXA1 DUSP16 DUSP4 DYSF E2F5 EBF1 EBF2 EBI3 ECM2 ECSCR EDA EDA2R EDAR EDNRA EDNRB EFEMP2 EFTUD2 EGF EGFR EHD2 EIF2A EIF2AK1 EIF2AK2 EIF2AK3 EIF2AK4 EMCN EMILIN1 EMILIN2 ENG ENO3 ENOX1 ENPEP ENPP2 ENPP3 ENPP4 ENTPD1 EOMES EP300 EPCAM EPO EPOR EPS8 EPS8L1 EPSTI1 ERAP1 ERAP2 ERCC6L2 ERN1 ERP27 ESAM ETS1 ETV3 ETV7 EVI2A EVI2B EVPL F13A1 F2R F5 FABP3 FAM107A FAM13C FAM168A FAM171B FAM177B FAM25A FAM78A FAP FAS FASLG FAT4 FBLN2 FBLN5 FBN1 FBP1 FBXL7 FBXO6 FCAR FCER1A FCER1G FCER2 FCGBP FCGR1A FCGR2A FCGR2B FCGR2C FCGR3A FCGR3B FCGRT FCMR FCN1 FCRL1 FCRL2 FCRL3 FCRL4 FCRL5 FCRL6 FCRLA FERMT2 FERMT3 FGD2 FGD3 FGD5 FGF14 FGF7 FGL2 FGR FHL5 FIBIN FICD FILIP1L FKBP11 FKBP7 FLI1 FLT1 FLT3 FLT3LG FLT4 FLVCR2 FMNL1 FMNL3 FMOD FN1 FNBP1 FNDC1 FNIP2 FOLR2 FOXP3 FPR1 FPR2 FPR3 FRZB FSCN1 FSTL1 FSTL3 FUCA1 FUT7 FYB1 FYN FZD4 GAB3 GALM GALNT15 GAPT GAS7 GATA1 GATA2 GATA3 GATM GBGT1 GBP1 GBP2 GBP4 GBP5 GCSAM GCSAML GDF5 GFI1 GFRA3 GGT1 GGT5 GGTA1 GHR GHRL GIMAP1 GIMAP2 GIMAP4 GIMAP5 GIMAP6 GIMAP7 GIMAP8 GIPC3 GIT2 GJA4 GJA5 GJB2 GJB3 GJB5 GJD3 GLIPR2 GLIS3 GLRX GLT8D2 GMFG GMIP GMPR GNA15 GNAI2 GNG11 GNG2 GNG7 GNGT2 GNLY GNS GPBAR1 GPC5 GPC6 GPIHBP1 GPR132 GPR137B GPR141 GPR15 GPR157 GPR15LG GPR171 GPR174 GPR18 GPR183 GPR25 GPR34 GPR35 GPR4 GPR55 GPR65 GPR78 GPR82 GPR84 GPRIN3 GPSM3 GRAP GRAP2 GREM1 GRIN3A GSDMA GTF2A1 GUCY1A2 GYPC GZMA GZMB GZMH GZMK GZMM H2AC11 H2AC17 H2AC8 H3C10 HAMP HAPLN3 HAVCR1 HAVCR2 HCK HCLS1 HCST HDC HECW2 HEPH HEPHL1 HERC6 HERPUD1 HEYL HFE HGF HHLA2 HIC1 HIPK3 HK3 HLA-A HLA-B HLA-C HLA-DMA HLA-DMB HLA-DOA HLA-DOB HLA-DPA1 HLA-DPB1 HLA-DQA1 HLA-DQA2 HLA-DQB1 HLA-DQB2 HLA-DRA HLA-DRB1 HLA-DRB5 HLA-E HLA-F HLA-G HLX HMCN1 HMGB1 HMSD HNMT HPGD HPGDS HRH2 HS3ST1 HS3ST2 HSD11B1 HSD17B14 HSH2D HSP90AA1 HSP90AB1 HSPA12B HSPA1A HSPA1B HSPA1L HSPA2 HSPA4 HSPA5 HSPA6 HSPA8 HTR2A HTRA3 HTRA4 HVCN1 HYDIN ICAM1 ICAM2 ICAM3 ICOS ICOSLG IDO1 IDO2 IFFO1 IFI27 IFI30 IFI35 IFI44 IFI44L IFI6 IFIH1 IFIT2 IFIT3 IFIT5 IFITM1 IFITM3 IFNA1 IFNA13 IFNA2 IFNA21 IFNAR1 IFNAR2 IFNB1 IFNE IFNG IFNGR1 IFNGR2 IFNK IFNL1 IFNL2 IFNLR1 IFNW1 IGDCC4 IGF1 IGFLR1 IGLL1 IGSF10 IGSF21 IGSF6 IKZF1 IKZF3 IL10 IL10RA IL10RB IL11 IL11RA IL12A IL12B IL12RB1 IL12RB2 IL13 IL13RA1 IL15 IL15RA IL16 IL17A IL17B IL17RA IL17RB IL18 IL18BP IL18R1 IL18RAP IL19 IL1A IL1B IL1R1 IL1R2 IL1RAP IL1RN IL2 IL20 IL20RA IL20RB IL21 IL21R IL22 IL22RA1 IL22RA2 IL23A IL23R IL24 IL27 IL2RA IL2RB IL2RG IL32 IL33R IL36G IL3RA IL4 IL4I1 IL4R IL5 IL5RA IL6 IL6R IL6ST IL7 IL7R IL9 IL9R INHBA INHBB INHBC INHBE INMT INPP5D IPCEF1 IQGAP2 IRAG1 IRAG2 IRF1 IRF4 IRF7 IRF8 IRF9 ISG15 ISG20 ISLR ITGA1 ITGA11 ITGA2B ITGA4 ITGA5 ITGA8 ITGA9 ITGAD ITGAL ITGAM ITGAX ITGB1 ITGB2 ITGB3 ITGB7 ITGBL1 ITK ITM2A IVL JAK2 JAK3 JAKMIP1 JAM2 JAM3 JAML JCAD JCHAIN JMY JSRP1 JUP KCNA3 KCNAB2 KCND2 KCNE4 KCNH2 KCNJ10 KCNJ8 KCNK13 KCNK6 KCNMB1 KCNN3 KCNN4 KCNT2 KCTD12 KDR KIAA1549 KIAA1755 KIF21B KIR2DL1 KIR2DL3 KIR2DL4 KIR2DS4 KIR3DL1 KIR3DL2 KIR3DL3 KIRREL1 KIT KITLG KL KLHDC10 KLHL11 KLHL23 KLHL6 KLK7 KLK9 KLRB1 KLRC1 KLRC2 KLRC3 KLRC4 KLRD1 KLRG1 KLRK1 KMO KRT1 KRT14 KRT16 KRT6A KRT6B KRT6C KRT78 LAD1 LAG3 LAIR1 LAIR2 LAMA2 LAMA4 LAMC2 LAMP5 LAMTOR2 LAP3 LAPTM5 LAT LAT2 LATS1 LATS2 LAX1 LCE3D LCK LCN10 LCOR LCP1 LCP2 LDB2 LDLRAD4 LEP LEPR LGALS2 LGALS9 LGI2 LGMN LHFPL2 LHFPL6 LIF LIFR LIG3 LILRA1 LILRA2 LILRA4 LILRA5 LILRA6 LILRB1 LILRB2 LILRB3 LILRB4 LILRB5 LIMD2 LIME1 LIMS1 LIPA LMOD1 LMTK2 LOXL2 LOXL3 LPAR4 LPL LPXN LRCH2 LRP1 LRP6 LRRC15 LRRC17 LRRC25 LRRC32 LSAMP LSP1 LST1 LTA LTB LTBP2 LTBR LTC4S LUM LY86 LY9 LY96 LYL1 LYN LYPD3 LYPD5 LYVE1 LYZ MAGEL2 MAN1A1 MAN1A2 MAN1C1 MAOB MAP1LC3C MAP3K2 MAP4K1 MAP7D1 MARCO MBNL3 MCEMP1 MCOLN2 MED13 MED13L MEDAG MEF2B MEF2C MEI1 MEOX2 MET MFAP3 MFAP4 MFNG MFRP MGAT4A MGAT5 MGP MICAL2 MICB MILR1 MINDY2 MITF MLPH MMP1 MMP12 MMP14 MMP16 MMP2 MMP25 MMP3 MMP9 MMRN1 MMRN2 MNDA MPEG1 MPL MPP1 MR1 MRC1 MRGPRF MRO MRPL27 MRPL55 MRPS12 MRPS21 MS4A1 MS4A14 MS4A2 MS4A4A MS4A6A MS4A7 MSR1 MSRB3 MVP MX1 MXD1 MXRA8 MYCT1 MYEF2 MYO1F MYO1G MYO7A MYO9A MZB1 N4BP2 N4BP2L1 NAALADL1 NAIP NALF1 NAP1L3 NBEA NBEAL1 NCCRP1 NCF1 NCF2 NCF4 NCKAP1L NCOA2 NCR1 NCR3 NDNF NECTIN2 NECTIN3 NEGR1 NFAM1 NFATC2 NFKB2 NFKBID NFKBIE NFYA NFYB NFYC NHLRC2 NHSL2 NID2 NIPAL4 NKG7 NLRC3 NLRC4 NLRC5 NLRP12 NLRP3 NME8 NMI NOD2 NOTCH4 NOVA2 NOX4 NR1H3 NR5A2 NRP1 NRROS NRXN3 NT5E NTM NTNG2 NTRK1 NUGGC NXPE4 OAS1 OAS2 OAS3 OASL OGFRL1 OGN OLFML1 OLFML2B OLFML3 OLR1 OMD OSCAR OSM OSMR OTOA OVOL1 P2RX1 P2RX4 P2RX5 P2RX7 P2RY10 P2RY11 P2RY12 P2RY13 P2RY14 P2RY2 P2RY8 P4HA3 PABPC5 PADI2 PAFAH1B2 PAG1 PAK5 PALM2AKAP2 PAM16 PANX1 PARM1 PARP12 PARP14 PARP15 PARP9 PARVG PATL2 PATZ1 PBX4 PCDH12 PCDH17 PCDH18 PCDHGA12 PCED1B PCOLCE PCYOX1L PDCD1 PDCD1LG2 PDE1A PDE1B PDE3A PDE3B PDE4B PDE6G PDGFA PDGFB PDGFC PDGFRA PDGFRB PDGFRL PDIA2 PDIA3 PDZK1IP1 PDZRN3 PEAK1 PEAK3 PECAM1 PEG3 PFDN2 PGLYRP4 PGM5 PHACTR1 PIEZO2 PIK3AP1 PIK3CG PIK3R5 PIK3R6 PILRA PIM2 PIP4K2A PKD2L1 PKHD1L1 PKIB PKP3 PLA1A PLA2G2D PLA2G4E PLA2G7 PLAC9 PLCB2 PLCB4 PLCL1 PLCL2 PLD4 PLEK PLEK2 PLEKHM3 PLEKHN1 PLEKHO1 PLEKHO2 PLIN3 PLPP3 PLPP4 PLPP7 PLPPR4 PLVAP PLXDC1 PLXNA4 PLXNC1 PLXND1 PML PMP22 PNLIPRP3 PNMA2 PNOC PODN POMK POSTN POU2AF1 POU2F2 PPBP PPFIA2 PPL PPM1H PPM1M PPP1R13L PPP1R16B PPP1R9A PRAM1 PRELP PREX1 PREX2 PRF1 PRG2 PRKAR2A PRKAR2B PRKCB PRKCQ PRKG1 PRL PRLR PROCR PROM1 PRRX1 PRSS27 PRTG PSAP PSMB10 PSMB8 PSMB9 PSMC1 PSMC2 PSMC3 PSMC4 PSMC5 PSMC6 PSMD1 PSMD10 PSMD11 PSMD13 PSMD14 PSMD2 PSMD3 PSMD4 PSMD5 PSMD6 PSMD7 PSMD8 PSME1 PSME2 PSME3 PSTPIP1 PTAFR PTCRA PTGDR PTGDS PTGER2 PTGFR PTGIR PTGIS PTH1R PTPN22 PTPN6 PTPN7 PTPRB PTPRC PTPRCAP PTPRJ PTPRM PTPRO PUS10 PVR PVRIG PYHIN1 QPRT RAB20 RAB33A RAB37 RAB39A RAB39B RAB42 RAB8B RAD23B RAD54L2 RAET1E RAET1G RAET1L RAI2 RAMP3 RAPGEF2 RAPGEF6 RARRES2 RASAL3 RASGRF2 RASGRP2 RASGRP3 RASGRP4 RASL12 RASSF2 RASSF3 RASSF4 RASSF5 RASSF6 RBM38 RBP5 RC3H2 RCAN2 RCN3 RCSD1 RDH12 RECK REL RELB RELN RENBP REST RFTN1 RFX5 RFXANK RFXAP RGL1 RGL4 RGPD1 RGS1 RGS13 RGS18 RGS5 RHOD RHOH RHOJ RIF1 RIGI RIMKLA RIN1 RIN3 RIPOR2 RNASE1 RNASE2 RNASE6 RNASE7 RNF125 RNF166 RNF180 RNF222 ROBO4 ROCK2 ROR1 RPS6KA4 RSAD2 RTKN2 RTN1 RTP4 RTP5 RTRAF RUBCNL RUFY4 RUNX1T1 RUNX3 S100A12 S100A16 S100A2 S100A7 S100A7A S100A8 S100A9 S100B S1PR1 S1PR4 SACK1A SALL2 SAMD14 SAMD3 SAMD9 SAMD9L SAMHD1 SAMSN1 SARDH SASH3 SBNO1 SBSN SCARF1 SCARF2 SCEL SCIMP SCML4 SCN7A SCUBE3 SDC2 SDCBP2 SDR9C7 SDS SDSL SEC24A SEC24D SECISBP2L SECTM1 SELENBP1 SELL SELP SELPLG SEM1 SERINC5 SERPINA1 SERPINE1 SERPINF1 SERPING1 SFMBT2 SFN SFRP2 SFTPB SGCD SGIP1 SH2B3 SH2D1A SH2D2A SH2D3C SH2D5 SHE SHISAL1 SIGLEC1 SIGLEC10 SIGLEC11 SIGLEC12 SIGLEC14 SIGLEC5 SIGLEC6 SIGLEC7 SIGLEC8 SIGLEC9 SIRPB1 SIRPB2 SIRPG SIT1 SKAP1 SKIC3 SLA SLA2 SLAMF1 SLAMF6 SLAMF7 SLAMF8 SLC10A2 SLC11A1 SLC12A3 SLC15A3 SLC17A9 SLC18A2 SLC1A7 SLC24A4 SLC25A45 SLC25A53 SLC29A3 SLC2A5 SLC34A2 SLC39A2 SLC45A3 SLC6A12 SLC7A7 SLC8A1 SLCO2B1 SLCO5A1 SLIRP SLIT2 SLIT3 SLURP1 SMAP2 SMIM1 SMPDL3B SNAI3 SNED1 SNRPF SNTB1 SNX20 SOD3 SON SOWAHD SOX17 SOX5 SP100 SP110 SP140 SPAG4 SPARC SPARCL1 SPATA13 SPI1 SPIB SPN SPNS3 SPOCK2 SPON1 SPRR1A SPRR1B SPRR2D SPRR2E SPRR2G SPRY1 SRGN SSC5D SSTR3 ST3GAL2 ST3GAL5 ST3GAL6 ST6GAL1 ST6GALNAC3 ST8SIA4 STAB1 STAC3 STAP1 STARD13 STARD8 STAT1 STAT4 STAT5A STK17B STK33 STRIP2 STRN STXBP6 SUCNR1 SULF1 SULT1C2 SULT1C4 SULT2B1 SUSD3 SVOPL SYNDIG1 SYNE1 SYT11 SYTL3 TAGAP TAOK1 TAP1 TAP2 TAPBP TAPBPL TASL TBC1D10C TBCEL TBX21 TBXA2R TBXAS1 TCEAL7 TCIRG1 TCL1A TCN2 TEK TENM3 TESC TESPA1 TFEC TGFB1 TGFB2 TGFB3 TGFBI TGFBR1 TGFBR2 TGFBRAP1 TGM1 TGM2 THBS1 THBS2 THEMIS THEMIS2 THPO THSD7A THY1 TIE1 TIFAB TIGIT TIMD4 TIMM50 TIMP2 TIMP3 TIPE2 TLR1 TLR10 TLR3 TLR4 TLR5 TLR7 TLR8 TLR9 TM4SF18 TM6SF1 TMC8 TMEM106A TMEM119 TMEM140 TMEM150B TMEM156 TMEM170B TMEM176A TMEM176B TMEM200A TMEM204 TMEM229B TMEM233 TMEM26 TMEM47 TMEM79 TMIGD2 TNF TNFAIP6 TNFRSF10A TNFRSF10B TNFRSF10C TNFRSF10D TNFRSF11A TNFRSF11B TNFRSF12A TNFRSF13B TNFRSF13C TNFRSF14 TNFRSF17 TNFRSF18 TNFRSF1A TNFRSF1B TNFRSF25 TNFRSF4 TNFRSF6B TNFRSF8 TNFRSF9 TNFSF10 TNFSF11 TNFSF12 TNFSF12-TNFSF13 TNFSF13 TNFSF13B TNFSF14 TNFSF15 TNFSF18 TNFSF4 TNFSF8 TNFSF9 TNIK TNIP3 TNN TNNT2 TNS3 TOX TPK1 TPSAB1 TPSB2 TPSD1 TPSG1 TRABD2A TRAF1 TRAF3IP3 TRANK1 TRAT1 TREM1 TREM2 TREML1 TRIM21 TRIM22 TRIM61 TRIR TRPC4AP TRPV2 TRPV3 TSHR TSHZ3 TSLP TSPAN11 TSPAN32 TSPAN4 TTBK2 TTC16 TTC21B TTC24 TUBA4A TUBB6 TVP23A TXK TYMP TYROBP UBA7 UBASH3A UBD UBE2L6 UBR1 UBXN1 UBXN11 UCP2 UHMK1 ULBP1 ULBP2 ULBP3 UNC13D UNC5C UNC93B1 UQCC2 USHBP1 USP12 USP51 UTS2 VAMP5 VASH1 VAV1 VCAM1 VCAN VEGFA VEGFB VEGFC VEGFD VENTX VGLL3 VIM VMO1 VNN2 VPREB3 VPS37D VSIG4 VSIR VSTM4 VTCN1 VWF WARS1 WAS WDFY4 WFDC12 WIPF1 WNT2 XAF1 XBP1 XCL1 XCL2 XCR1 XKR8 XPNPEP2 ZAP70 ZBP1 ZBTB10 ZBTB32 ZC3H12D ZCCHC24 ZDHHC20 ZEB1 ZEB2 ZFPM2 ZKSCAN1 ZKSCAN8 ZMYND15 ZNF185 ZNF215 ZNF366 ZNF423 ZNF469 ZNF521 ZNF620 ZNF660 ZNF671 ZNF683 ZNF80 ZNF804A ZNF827 ZNF831 ZNF835
